Paper: PMC5423718
Source: Rummagene, which extracts columns of genes from supplementary tables. Genes are given as human symbols even where the study used another organism, and not in the table's order.

Column: v1.xml-Table_1-Antigen
Genes (7): GATA3 MYO6 MYO7A POU4F3 PVALB SOX2 TCF3
